Paper: PMC7903654
Source: Rummagene, which extracts columns of genes from supplementary tables. Genes are given as human symbols even where the study used another organism, and not in the table's order.

Column: 12920_2021_Article_908.nxml--Gene
Caption: therapeutic targets, we searched these genes in the Drugbank database. As shown in Table **4**  Drugable target information for the top 10 genesCACNA1ACD19PAK6MAPK11PTDSS2DIAPH1ITGA3HRASDUSP8NDST2
Genes (10): CACNA1A CD19 DIAPH1 DUSP8 HRAS ITGA3 MAPK11 NDST2 PAK6 PTDSS2
